Paper: PMC6234031
Gene lists read by software from the paper's tables and supplementary files (Rummagene). Names were converted to human gene symbols, whatever the organism studied; row order is not kept.

Column: elife-38279-fig4-data3.xlsx-Group_3-Unnamed_0
Caption: or differentiation, such as insulin signaling and cAMP response (Figure 4A, gray box and **Figure 4—source data 3**)  Hierarchical clustering group three genes (z-score)
Genes (92): A4GALT, ABCG1, ADAMTS8, ATF5, BNIPL, BTBD17, CD247, CEND1, CHRNA4, CHST8, CITED1, CITED4, CNTFR, CRB2, CRYBA4, DHRS2, DHRS3, DLK1, DPEP1, EFNB1, EGR1, EMX1, EPOP, FOS, FOSB, FOXJ1, FOXP4, FUT2, FXYD7, FZD2, GADD45B, GALNT9, GATD1, GPRC5C, GPX2, GUCA1A, HES3, HMOX1, HRH3, HTR1D, IL6, INSYN1, KCNQ4, KIAA1614, KLF15, LGI4, LIPE, LRRC4B, LYRM9, MMP17, MUC1, NGB, NMU, NXPH3, OPTC, P2RX1, PHETA2, PHLDB3, PHYHIP, PKDCC, PKNOX2, PNMT, PPP1R1B, PRR19, PRR5, REM2, RHBDL3, RTN4RL2, SCUBE1, SHANK1, SLC30A2, SLC6A12, SNAI3, SNCB, SNCG, SOCS1, SOD3, SPHK2, SPIB, SSTR3, SYNDIG1L, TENT5B, TESC, TLCD3B, TNN, TRIM54, UFSP1, USH1G, VASN, VGF, VWA1, ZNF385C

Column: elife-38279-fig4-data2.xlsx-Group_2-Unnamed_0
Caption: group included genes expressed during pluripotency, such as NANOG, NODAL, LEFTY1, LEFTY2 and SMAD7 (**Figure 4—source data 2**)  Hierarchical clustering group two genes (z-score)
Genes (391): ABCD1, ABHD12B, ABLIM2, ABTB2, ACHE, ACKR3, ADAM19, ADAMTS14, ADAP2, ADD1, AGO1, AGRN, ALDH16A1, ALKBH7, AMH, ANKRD9, ANTKMT, ARC, ARHGAP33, ARID5A, ARSL, ASAP3, ASIC2, ATP1B2, ATP5F1D, B3GNT7, BAD, BAIAP3, BAMBI, BCL3, BCL6B, BGN, BMP4, BRME1, C1QL1, C2CD4C, CACNG4, CAPS, CASKIN1, CAVIN3, CBARP, CBLN1, CBR1, CBR3, CCDC177, CCDC3, CCDC78, CCDC85B, CCDC87, CCKBR, CD1D, CDA, CDC42EP2, CDC42EP4, CDH6, CDKN1C, CER1, CFAP410, CHAD, CHD5, CHRNB4, CHST12, CHST15, CILP2, CISH, COL22A1, COL27A1, COL9A2, COMTD1, CORO2A, CPTP, CRIP2, CROCC, CRYBB1, CRYGD, CSF1R, CST1, CTSK, CTXN1, CXCR4, CYP2B6, DAAM2, DACT1, DDAH2, DISP2, DMBX1, DPP7, DRD2, EFNA2, ELOVL2, EMILIN3, ENG, ERVH48-1, ESPN, ETS2, EVA1C, FAM167A, FAM174C, FAM184B, FAM20A, FAM20C, FAM43B, FAM50B, FBLN2, FBRS, FCGBP, FGF18, FGFR3, FGFR4, FGFRL1, FIBCD1, FLI1, FOXO4, FOXQ1, FRAT1, FREM1, FRMPD3, FURIN, GABRE, GAL3ST1, GALNT10, GAS2L1, GCHFR, GDF3, GET4, GIPC3, GJA4, GJB3, GMIP, GNA14, GNB1L, GPER1, GPR153, GPR50, GPX1, GRAMD4, GRM2, GSTT2, HAGHL, HCN2, HELZ2, HEY1, HEY2, HEYL, HHIP, HID1, HTRA1, ICOSLG, ID1, IL23A, IL34, IL6R, IQSEC2, ISG15, ITGB5, JAG2, JUN, JUNB, JUND, KAZN, KCNC3, KCNC4, KCNK12, KCP, KIFC3, LAMA5, LBH, LBP, LDB3, LDLRAD4, LEFTY1, LEFTY2, LMX1B, LRFN1, LRFN4, LRP3, LRP4, LRRC15, LRRC3, LRRC38, LRRN2, LTBP3, LTBP4, LYPD1, MAMDC4, MAML3, MAMSTR, MAN1C1, MANEAL, MAP1LC3A, MAP3K10, MAPK15, MBLAC1, MCHR1, MCRIP2, MDFI, METRN, MEX3D, MFAP4, MIF, MIXL1, MLXIP, MMP2, MMP9, MRC2, MRPL12, MRPS6, MSC, MSX2, MTFP1, MTLN, MUC3A, MUC4, MXD4, MXRA5, MYO1F, MYORG, MYPOP, MZT2B, NACC2, NANOG, NANOGP8, NCOR2, NDUFB7, NDUFS7, NEDD9, NEURL1B, NEURL2, NFAM1, NFASC, NHERF2, NKX1-2, NME3, NODAL, NOTCH3, NPFFR2, NPIPB5, NRTN, NYAP1, OSBPL5, OTUD7A, P2RY2, PACSIN1, PANX2, PAXX, PDE1B, PELI3, PGPEP1, PHLDA2, PIANP, PIDD1, PIK3IP1, PINK1, PITPNM2, PITX2, PLA2G3, PLAC9, PLBD1, PLCD1, PLEKHH3, PLPPR3, PMEPA1, PNMA8B, PNPLA3, POLD4, POLN, PPDPF, PPP1R16B, PRAG1, PRICKLE3, PRIMA1, PROB1, PROC, PROK2, PRR12, PRR15, PTP4A3, PTPRU, PYCR2, RAB33A, RAB3A, RAB40C, RAB43, RABAC1, RAI1, RAPGEF3, RARA, RAVER1, RBFOX3, RBM20, RCN3, RERE, RFX1, RGN, RGS16, RGS19, RHPN1, RIN1, RIPOR1, RNF126, RNF208, RNPEPL1, RPRM, RPS15, RREB1, RTN4R, RUSC2, S100A11, S1PR5, SAMD1, SAPCD2, SBK1, SCAND1, SCARA3, SCARF1, SCARF2, SCNN1G, SELENOH, SERPINB9, SETD1B, SFN, SHD, SIRPA, SLC22A3, SLC22A31, SLC25A10, SLC25A42, SLC2A6, SLC43A2, SLC47A1, SLC6A17, SMAD3, SMAD6, SMAD7, SORCS2, SOX8, SPACA6, SPN, SPSB1, SPSB3, SPTBN4, SREBF1, SSBP4, STARD8, STUM, TCF7L1, TENM4, TFAP2C, TFEB, THBS2, TIGD5, TIMP4, TMEM132D, TMEM145, TMEM160, TMEM52, TMEM63A, TMT1A, TNK2, TNRC18, TOR4A, TRIM62, TSPAN9, TSPO, TUBB6, TZMP1, UAP1L1, UBE2QL1, VDR, VEGFB, VSTM2L, WDR86, WNT3, WNT8A, ZBTB45, ZC3H12A, ZDHHC8, ZFHX3, ZFYVE28, ZMIZ1, ZNF296, ZNF341, ZNF362, ZNF414, ZNF469, ZNF524, ZNF579, ZNF628, ZNF865, ZNHIT2, ZSWIM4

Column: elife-38279.nxml--Gene_symbol
Caption: previously published sequences (Mendjan et al., 2014). Primer sequences and source are listed in **Table 1**  RT-PCR primer sequences and sourceNANOGOCT4SOX2NODALGAPDHSMAD7LEFTY1LEFTY2BRAGSCEOMES
Genes (10): EOMES, GAPDH, GSC, LEFTY1, LEFTY2, NANOG, NODAL, POU5F1, SMAD7, SOX2
